Gene lists read by software from the paper's tables and supplementary files (Rummagene). Names were converted to human gene symbols, whatever the organism studied; row order is not kept.

Genes (394): ZNF101 HLTF ULBP1 TXN AJAP1 TFDP2 STK17A PCDHB13 FBN1 ANGPTL4 MXD1 MCOLN3 LCE3E CDC14A CXCL8 CLYBL ZNF280D DPH6 DIAPH2 KRT6C KIT LCN2 ZNF718 TMEM116 LY75-CD302 HCAR2 FLG TMEM237 KRT16 LCE3C TARBP1 MXRA5 ETV6 FBLN5 CLU RECK ADD3 FRZB ANKRD31 ZNF493 ZNF253 PNISR TREM1 CDHR1 OPHN1 LRRCC1 S100A7A ARHGEF6 CA6 HBEGF IGFL1 FOSL1 SLPI PAMR1 IDE HPGD MFAP4 SRGAP2 LCE3A PHF3 PPIP5K2 GATM NEK3 SPATA6 EPGN PRELP EPB41L2 NHLRC2 LIAS TYRP1 LRIG2 BNIP3 S100A13 ERO1A PTGER3 HSPBAP1 NVL KLHDC1 LRP6 COLEC12 CRTAP S100A7 RPGRIP1L NPTX1 BBS5 IL24 NKTR MMP1 ZEB1 LONRF1 GLYATL2 FLG2 PTAR1 CEP290 ZKSCAN8 SPRR1B HPGDS ZNF680 ZNF383 POLK TMEM54 EBF1 CP ZNF521 NFE2L3 UBN2 GSTM5 SOCS3 EIF4EBP1 ANGPTL7 UTRN NHSL2 ABHD12B GXYLT2 ARHGAP42 TFAP2B IER3 EEF1A2 TIA1 SERTAD4 ODC1 ANKRD44 TCF4 NPIPB3 TTC9 MTR LIFR FUT2 SESN2 CCL20 MAMDC2 JAM2 ALOX12 MCM8 SFRP2 SPHK1 ANTXR2 TXNIP SLAMF7 JUNB IL20 SLIT3 SLIT2 CHRDL1 ZNF480 CTSK PAXBP1 TLR3 IL33 CHL1 SMC5 PM20D2 ANKRD36B GNPDA2 DDIT4 IL1RN EPS8 KRT75 BLMH CFH C3 DCD ELMO1 PTHLH ZBTB41 IFI44 PPIF BTC MGP MTERF2 KLK9 CEP120 PAQR5 NFIX UGGT2 CYBRD1 DCN FGFR2 TMEM150C KAT6B COXFA4L3 ZNF141 HIBCH RBM28 RNF223 CDON ZNF280C KRT17 CD68 CALB2 KLK6 PCDH18 EPHA6 CILK1 ACP7 CHPT1 TBCK CTPS2 PRR4 LUC7L3 ZBTB20 DPT NEO1 CDA GTF2IRD2 DBT DCLK1 IGFL2 NPIPB5 ANTXR1 LGR5 NYNRIN DSG3 MAP4K3 SPRR4 SPRR1A DSC2 PNLIPRP3 PDGFD PROS1 IVL NRN1 ADAM23 ZNF426 SPARCL1 UPP1 NOCT KAT2A FCHSD1 APOD KRT2 CD34 PAN2 ARHGEF26 SRSF11 CCDC146 SPRR2F ANXA9 TTC21B ADAP2 PLLP S100A8 UPK1B CXCL9 HMGN2 GEN1 MAP2K5 SPRR2B OVCH2 VPS13C LRRC39 L3MBTL4 CLDN17 CENPC NPY1R GAN KLK12 TEX9 KIAA0586 JAK2 IFI44L LYPD5 GATA3 CD24 IQGAP2 TM4SF1 ZNF507 ZNF484 ASIC1 STK32A AADACL2 ZNF100 IL37 SAMHD1 ATP13A4 ANKRD37 EGLN3 GPR15LG KCTD12 PIP S100A12 ORMDL1 MED1 GBP4 LRP4 FMOD TMEM47 SMOX MRTFB LHFPL6 BOC CEP162 PHF14 ANXA3 RNF122 TNRC6B PHC3 C7 PGAM1 NEURL4 GOLPH3L NFIB PRR9 ANGPTL1 PARM1 KIAA0825 SAMD9L MYLIP ZNF25 AREG RSL1D1 DENND4C MAP1B PLSCR4 BCL11A RAET1L HEPHL1 QSOX1 ANKRD49 CES4A CNTNAP3 NHLRC3 OGN CHD6 ASPA AADAC IGFL4 CTSO ZNF704 RAD50 ZNF652 CHD9 APEX1 BGN KLK10 IFT74 FNDC1 SENP6 GPX3 HILPDA PSIP1 HMCN1 CLDN10 DTWD1 WIF1 SRGAP2B VCAN TTC14 LRCH1 MBTD1 CACHD1 EEF2K OMD FGF7 MIS18BP1 FGL2 DUSP5 MAGOHB ATG2B ZC3H6 KRT6B PRG4 HK2 RHOD KRT6A NBEA IL7 ARHGAP29 LDLR ANGEL2 LRIG3 PIBF1 PGLYRP4 FAXDC2 NFIA RCOR3 EFCAB7 KRT37 ETHE1 LYVE1 KCTD11 ADM CEP126 S100A9 EMCN CLIC3 CCDC80 SPRR2E PROSER1 BBS2 RIMS3 THBS4 CDKAL1 PGAP1
Column: pone.0307205.s004.xlsx-474_DEGs-gene

Genes (136): KRT37 KRT2 KRT6C MMP1 FGF7 THBS4 CXCL9 CTSO VPS13C FMOD S100A13 ADAM23 ANXA3 EPB41L2 LIFR LRIG2 GPX3 CES4A ANGPTL4 BGN MXRA5 HILPDA KRT6B NHLRC3 SLPI FNDC1 IVL CP LCN2 EPS8 TLR3 CHL1 S100A7 C3 IL7 PGLYRP4 UBN2 NPTX1 AREG GPR15LG IL37 PROS1 TXN CA6 MAMDC2 HMGN2 IL20 FGFR2 GATM CTSK IDE PRG4 IGFL2 MFAP4 CRTAP CLIC3 ALOX12 ACP7 PRR4 FGL2 SLIT2 EPGN ERO1A S100A7A SFRP2 QSOX1 FUT2 HPGD PRELP KRT16 CLU AADACL2 IL24 UPK1B DCD DCN KLK12 ANGPTL7 CXCL8 ULBP1 SLIT3 PGAM1 BLMH PIBF1 ANGPTL1 KAT2A LRIG3 DSC2 WIF1 CHRDL1 LDLR KIT RAET1L HMCN1 CYBRD1 ADM HBEGF SPARCL1 S100A12 APOD KRT6A KLK10 S100A8 PIP UTRN PNLIPRP3 IL33 KLK6 IGFL4 MGP FBN1 PTHLH C7 PAMR1 BTC CFH CCDC80 CCL20 IGFL1 DSG3 IL1RN VCAN IQGAP2 FRZB PDGFD OGN KRT75 LYVE1 KLK9 FBLN5 TREM1 OMD COLEC12 DPT OVCH2 S100A9
Column: pone.0307205.s005.xlsx-136_EP-DEGs-gene

Genes (77): KRT6C ERO1A KIT FNDC1 ANXA3 CFH FRZB CXCL8 S100A12 S100A8 MGP KLK10 IL33 OGN KLK6 PRG4 EPS8 PGAM1 IL7 APOD BLMH CA6 BGN IL1RN MMP1 FMOD CTSK CLU KLK9 ALOX12 CP S100A7A QSOX1 ADM LCN2 KRT16 OMD MFAP4 FBN1 PIP CCDC80 DPT S100A9 SPARCL1 SFRP2 DCD HBEGF S100A7 PRR4 KRT2 S100A13 C7 ANGPTL4 IVL SLIT2 KRT6B DCN CHRDL1 LYVE1 FGF7 ANGPTL1 CCL20 GPX3 PRELP FGFR2 C3 FBLN5 IL20 BTC DSG3 IL24 CXCL9 NPTX1 KRT6A AREG DSC2 EPGN
Column: pone.0307205.s007.xlsx-string_interactions_short-node1

Genes (81): GPX3 OMD CFH TLR3 QSOX1 LCN2 DCN SLIT3 KRT2 CXCL9 MAMDC2 S100A8 SPARCL1 S100A9 PIP S100A12 CYBRD1 PGLYRP4 C7 IL7 MGP S100A13 CLU KLK6 PDGFD KRT6A DSG3 IL24 CP DPT S100A7A KRT16 HILPDA HBEGF KRT6C OGN CCL20 ANGPTL4 TXN KRT6B BTC TREM1 FMOD DCD KRT75 PRR4 PTHLH LYVE1 FBN1 PROS1 IL37 CTSK LIFR KIT CXCL8 IL33 FGFR2 FBLN5 MMP1 IVL THBS4 FGF7 SFRP2 KRT37 LDLR EPGN IDE PRELP HMCN1 FRZB PRG4 UPK1B VCAN IL1RN MXRA5 AREG SLPI UTRN WIF1 MFAP4 S100A7
Column: pone.0307205.s007.xlsx-string_interactions_short-node2

Paper: PMC11262672
